Paper: PMC11668970
Source: Rummagene, which extracts columns of genes from supplementary tables. Genes are given as human symbols even where the study used another organism, and not in the table's order.

Column: dvae025.nxml-Table_2-Gene_symbol
Genes (17): GFI1B SHISA4 CAVIN2 HBG2 RUNDC3A BMP6 ENKUR AKAP19 SPATA24 CCR3 TSC22D1 P2RY14 TMEM40 MIMS2 MMD MAP3K7CL GNG11
